Paper: PMC11535838
Gene lists read by software from the paper's tables and supplementary files (Rummagene). Names were converted to human gene symbols, whatever the organism studied; row order is not kept.

Column: tlcr-13-10-2573-supplementary.pdf-1-Case
Genes (7): C2 C3 C6 C5 C7 C12orf57 C4A
